Gene lists read by software from the paper's tables and supplementary files (Rummagene). Names were converted to human gene symbols, whatever the organism studied; row order is not kept.

Genes (6): SDHA, DES, MYOD1, HPRT1, NCAM1, MYOG
Column: Supp_Table2.docx-0-Target
Caption: molecule 1 (NCAM1), and DES with specific primers designed using the Primer3plus online tool (**Supplementary Table S2**)  Supplemental data

Paper: PMC7997716
